Paper: PMC3345128
Source: Rummagene, which extracts columns of genes from supplementary tables. Genes are given as human symbols even where the study used another organism, and not in the table's order.

Column: v1.xml-Table_2-Gene
Genes (10): MYH7 SOS1 ALMS1 PTPN11 ACTC1 GAA TNNT2 CHD7 MYBPC3 DSP
